Paper: PMC12856906
Gene lists read by software from the paper's tables and supplementary files (Rummagene). Names were converted to human gene symbols, whatever the organism studied; row order is not kept.

Column: ja5c20638_si_001.pdf-28-Unnamed_0
Genes (10): C9, C7, C12orf57, C3, C4A, C6, PLAC8, C2, SUPT20H, C5
